Source: Rummagene, which extracts columns of genes from supplementary tables. Genes are given as human symbols even where the study used another organism, and not in the table's order.

Genes (261): ACTR2, ACTR3, AGAP2, ANGPT2, ARHGEF2, ARPC1A, ARPC1B, ARPC2, ARPC3, ARPC4, ARPC5, BAG6, BANK1, BCAR1, BCL6, BCR, BLK, BLNK, BMX, BST2, BTK, CARD9, CASR, CBL, CBLB, CBLC, CCND2, CCND3, CD19, CD2, CD22, CD244, CD247, CD274, CD28, CD2AP, CD3D, CD3E, CD3G, CD40, CD72, CD79A, CD79B, CD86, CD8A, CD8B, CDIPT, CDK6, CDKN1C, CHL1, CLEC1B, CLEC4C, CLEC4D, CLEC6A, CLEC7A, CRIPTO, CSF2RA, CSF2RB, CTLA4, CXCR1, DAB1, DAPP1, DBNL, DCC, DOCK2, DOCK3, DOK1, EFNA1, EFNA2, EFNA3, EFNA5, EFNB1, ELMO1, EPHA1, EPHA2, EPHA3, EPHA4, EPHA5, EPHA6, EPHA7, EPHB1, EPHB2, EPO, EPOR, FAS, FASLG, FCER1A, FCER1G, FCGR1A, FCGR2A, FCGR2B, FCGR3A, FCGR3B, FER, FES, FGR, FOS, FYB1, FYN, GAB2, GAD1, GNAI2, GP6, GPC1, GRAP2, GRB2, GRB7, GZMA, HAVCR2, HCK, HCLS1, HCST, IBTK, IGLL1, IGLL5, IL2, IL2RA, IL2RB, IL2RG, IL5RA, INPP4A, INPP4B, INPP5D, INPP5F, INPPL1, ITK, JAK1, JAK3, JUN, KIRREL1, KIT, KLRG1, KLRK1, LAT, LAT2, LCK, LILRA2, LILRA4, LILRB1, LILRB2, LOC102723407, LPAR1, LPAR2, LPAR3, LYN, MAP4K1, MAPK11, MAPK12, MAPK13, MAPK14, MAPK8IP3, MCAM, MME, MPIG6B, MS4A2, MSN, MYH2, MYL12A, MYO9B, NCAM1, NCK1, NCR1, NCR2, NCR3, NFATC2, NGEF, NHERF1, NPHS1, NPHS2, PAG1, PDCD1, PDGFRB, PDPN, PECAM1, PHB1, PI4K2A, PI4K2B, PI4KA, PI4KB, PIK3AP1, PIK3C2B, PIK3CA, PIK3CB, PIK3CD, PIK3CG, PIK3R1, PIK3R2, PIK3R3, PIK3R5, PIK3R6, PIKFYVE, PIP4K2B, PIP5K1A, PIP5K1B, PIP5K1C, PIP5KL1, PLA2G4A, PLCG1, PLCG2, PLD2, PLXNA1, PPP2R1B, PPP2R5B, PPP2R5C, PPP2R5D, PPP2R5E, PRKCD, PRKCQ, PRRG2, PTK2, PTK2B, PTPN11, PTPN13, PTPN21, PTPN5, PTPN6, PTPRA, PTPRC, RAF1, RASA1, RELN, S1PR1, SACM1L, SH2D1A, SH2D1B, SH3BP2, SH3BP5, SH3GL1, SH3KBP1, SHC1, SIRPA, SKAP1, SKAP2, SLA, SLA2, SLAMF1, SNCA, SOS1, SPHK1, SPP1, STAT5A, STAT5B, SYK, TBXA2R, TEC, TEK, TRAT1, TREM2, TRPV6, TYROBP, UNC5B, UNC5C, USP25, VAV1, VAV2, VAV3, VLDLR, WAS, WIPF1, YES1, ZAP70
Column: Table2.XLSX-g-Gene_Symbol
Caption: Click here for additional data file

Genes (40): ADAM17, ADM, BDNF, CCL2, CCL26, CCL5, CCR2, CEACAM1, CNR2, CRP, CXCL10, HGF, IL10, IL13, IL15, IL17A, IL17F, IL18, IL2, IL22, IL3, IL31, IL37, IL4, IL5, IL6, IL7, IL9, LIF, MBTPS1, MIF, MMP9, NEFL, S100A12, TIPE2, TNFRSF1A, TNFRSF1B, TNFSF10, TNFSF9, VEGFA
Column: Table1.XLSX-Sheet1-Gene
Caption: Click here for additional data file

Genes (73): ADAM17, ADM, AIF1, BDNF, CCL2, CCL26, CCL3, CCL4, CCL5, CCR2, CD163, CD40LG, CDH5, CEACAM1, CNR2, CRP, CSF1R, CSF2, CSF3, CXCL10, CXCL12, CXCL8, FOSB, FOXP3, GZMB, HGF, IFNA2, IFNG, IL10, IL12B, IL13, IL15, IL17A, IL17F, IL18, IL1A, IL1B, IL1RN, IL2, IL21, IL22, IL23A, IL25, IL3, IL31, IL33, IL37, IL4, IL5, IL6, IL7, IL9, ITGB2, LIF, LTA, MBTPS1, MIF, MMP9, NEFL, PDGFB, PLA2G7, PLAUR, PPARGC1A, RORC, S100A12, TIMD4, TIPE2, TNF, TNFRSF1A, TNFRSF1B, TNFSF10, TNFSF9, VEGFA
Column: Table1.XLSX-Sheet1-Official_Symbol
Caption: Click here for additional data file

Genes (36): ADM, BANK1, CD163, CD19, CD247, CD3D, CD40LG, CD72, CD79B, CEACAM1, CLEC4D, CLEC4E, CTLA4, EPHA4, EPHB1, FASLG, FCGR1A, FES, GAB2, IL23A, IL2RB, ITK, MAPK14, MBTPS1, MIF, MME, MMP9, NCR3, PIK3CG, PLCG1, PRKCQ, S100A12, SH2D1B, SKAP1, SLA, STAT5A
Column: Table3.XLSX-Sheet1-Gene
Caption: Click here for additional data file

Paper: PMC9358692
